Gene lists read by software from the paper's tables and supplementary files (Rummagene). Names were converted to human gene symbols, whatever the organism studied; row order is not kept.

Genes (132): PVR NUSAP1 UNC5B CCDC112 VWA5A NRK LIPG TUBB4A SIGMAR1 REM1 ARHGAP36 NEURL1B RTL1 IGF2 DRD1 PTK7 CASQ2 CCDC152 MEST A2M NPTX2 EMILIN3 FMO3 CYP1A1 SCD EFNA1 DNAJA4 PEG10 ESR2 MIF4GD ASB15 ZBTB48 FBXL7 TUBA8 HSPH1 CASS4 TRIM39 DDX25 PALD1 BNC2 THSD1 B4GALNT1 OLFML2A LRRC2 VASH1 FBN2 CYP4B1 CAPN6 ABCA1 SOCS2 PTN NFIL3 C1QA NR4A3 FOSL1 MDK HSPA6 FSD1L HABP2 FNIP2 COL11A1 MAOB CTXN3 FCGRT STXBP5L DLK1 TRANK1 NYNRIN LYSMD3 XDH DPYSL5 PLAUR GLDN NELL2 SNCA APOA1 RCOR2 FAM43A TCF15 CST7 ABCC5 CRISPLD1 IGFBP4 ATF3 DNAI1 IGSF1 SUGT1 PXDN PTGES DUSP5 CCRL2 CYP1A2 CYGB ORMDL3 PCDH1 FREM2 HOMER1 GJA4 CACNA1D CMYA5 MYL3 ARMH4 LIMS2 KLHL38 SIGLEC1 C1QC MT2A SLC8A3 TMEM250 SLCO2A1 CRTAC1 ANKRD1 DOC2B PLA2G4E FBN3 MKRN2OS LSMEM1 FUOM CST6 H2BC5 GPC3 CA12 FBXO32 CFD RASGEF1B UCP2 MYL6 CACNG7 RFTN1 ASB5 BMF FOSB
Column: 12864_2021_7385_MOESM4_ESM.xlsx-Table_S4A-gene_name
Caption: were down-regulated (Fig. 2a, c). A summary of DEGs is provided in Additional file **4**  Additional file 4 Table S4(A). The summary of differentially expressed protein-coding genes. Table S4(B). The summary of differentially expressed lncRNAs

Genes (21): IGFBP6 CDC42SE1 RFLNB TTN MLIP TMEM52 CLEC16A WDR20 MYH3 OXR1 MB UBALD2 IQSEC2 MEF2A MALT1 EXT1 MYPN MITF SON ADCY2 MAPRE2
Column: 12864_2021_7385_MOESM4_ESM.xlsx-Table_S4B-gene_name; 12864_2021_7385_MOESM6_ESM.xlsx-Table_S6-Unnamed_19

Genes (7): NCOA1 FZD4 EXOC6 FHL1 TPI1 ULK1 PAQR3
Column: 12864_2021_Article_7385.nxml--Critical_target_mRNAs
Caption: In GO annotation, these DEGs primarily played a role in biological processes. For example, glyceraldehyde-**3**  Critical target mRNAs and candidate lncRNAs related to lipid depositionEXOC6FZD4NCOA1PAQR3ULK1FHL1TPI1

Genes (37): SLC4A1AP ZC3H6 HSPA6 DPYSL2 APEX2 TTLL11 EIF2B3 PALD1 CDH5 FHL1 CST7 DNMT1 ULK1 TADA2A NELL2 TRIM2 KDM3B PAQR3 TUBA4A TPI1 NES PHIP FZD4 KLHL25 CTSA EXOC6 VPS13D EXTL1 NCOA1 MTERF4 ATP8A1 CLCN3 CTTN NAGPA SIPA1L2 SNAP29 ELAC2
Column: 12864_2021_7385_MOESM6_ESM.xlsx-Table_S6-Unnamed_6
Caption: novel lncRNAs, we performed cis-regulation and trans-regulation analyses on candidate lncRNAs. A total of **6**  Additional file 6 Table S6. The differentially expressed target mRNAs of the differentially expressed lncRNA in trans- regulatory roles

Paper: PMC7852088
